Paper: PMC11157116
Gene lists read by software from the paper's tables and supplementary files (Rummagene). Names were converted to human gene symbols, whatever the organism studied; row order is not kept.

Column: fvets-11-1415771.nxml-Table_2-Unnamed_9
Genes (5): C2, C3, C4A, PLAC8, PRSS57
